Paper: PMC7237164
Gene lists read by software from the paper's tables and supplementary files (Rummagene). Names were converted to human gene symbols, whatever the organism studied; row order is not kept.

Column: krnb-17-04-1708549.nxml--RNMT
Caption: predicted to be involved in methylation of various types of RNAs at different positions (**Table 1**)  List of 58 human RNMT proteins and their methylated RNA type and positionALKBH8BCDIN3DBUD23CDK5RAP1CDKAL1CMTR1CMTR2DIMT1ELP3EMG1FBLFBLL1FTSJ1FTSJ3HENMT1MEPCEMETTL1METTL14METTL3METTL4MRM1MRM2MRM3NOP2NSUN2NSUN3NSUN4NSUN5NSUN5P1NSUN5P2NSUN6NSUN7RNMTRSAD1SPOUT1TARBP1TFB1MTFB2MTGS1THUMPD2THUMPD3TRDMT1TRMT1TRMT10ATRMT10BTRMT10CTRMT11TRMT112TRMT12TRMT1LTRMT2ATRMT2BTRMT44TRMT5TRMT61ATRMT61BTRMT9BTYW3
Genes (56): ALKBH8, BCDIN3D, BUD23, CDK5RAP1, CDKAL1, CMTR1, CMTR2, DIMT1, ELP3, EMG1, FBL, FBLL1, FTSJ1, FTSJ3, HENMT1, MEPCE, METTL1, METTL14, METTL3, METTL4, MRM1, MRM2, MRM3, NOP2, NSUN2, NSUN3, NSUN4, NSUN5, NSUN6, NSUN7, RNMT, RSAD1, SPOUT1, TARBP1, TFB1M, TFB2M, TGS1, THUMPD2, THUMPD3, TRDMT1, TRMT1, TRMT10A, TRMT10B, TRMT10C, TRMT11, TRMT112, TRMT1L, TRMT2A, TRMT2B, TRMT44, TRMT5, TRMT61A, TRMT61B, TRMT9B, TYW2, TYW3
